Paper: PMC12490269
Source: Rummagene, which extracts columns of genes from supplementary tables. Genes are given as human symbols even where the study used another organism, and not in the table's order.

Column: jci-135-185220-s208.xlsx-Table_S2-Table_S2_List_of_differentially_expressed_genes_in_PD-1_therapy_resistant_versus_untreated_metastatic_melanoma
Genes (612): HMOX1, SLC2A6, ATP11C, PFDN2, LGALS9, RASSF2, NCF2, ITGAL, TMEM109, PUSL1, STARD8, APLP2, RBP1, IGSF6, LRP1, ITGAM, DAZAP2, GPR155, DNAJC19, PAG1, ADA2, NUMB, SH3BGRL, ADAM10, SEMA4D, HK2, RPS6KA3, SLC12A7, NCOA3, RAB27A, BMPR2, PAFAH1B2, EVC, CAPZA1, B4GALNT4, BOLA2, DOCK2, GK, B4GALT1, MORC3, TOMM7, PIM1, RPS21, BICD2, ATP7A, CERK, CASP8, SUSD6, XRN1, FNDC3B, CASP4, PIDD1, MS4A7, TACC1, ITGAV, TXLNA, RASGEF1B, UHMK1, DNASE2, ARL6IP1, GNB4, YES1, FSTL1, TRAK2, WASHC4, RAB2B, TARBP1, TPD52L2, GPR107, LRP10, CD83, NSUN6, KLF6, TMOD3, PLXNC1, PHF14, NCOA7, GLMN, RHOA, EEIG1, LRRK2, IL13RA1, MRPL24, SLAMF8, FCN1, METTL26, PLSCR1, ZFP91, FAM120A, GLUL, NFIC, PGK1, GNAI2, FAM91A1, CD44, SORD, SEC61G, MST1, TGFBR2, RNF185, ASAH1, TXNRD1, NPL, CPM, C1QTNF3, PARP9, SIRPA, CTSB, CD68, TREM2, CDC42SE2, ATP6V0D1, TPD52, EFHC1, ST14, HTT, PLA2G15, ACSL4, RNF213, FCHO2, HIPK1, SEPTIN3, SCD, SARAF, FCGR3A, DDX21, LSS, SASH3, RPLP1, HSPA13, DDX6, CORO1C, NRAS, LPXN, PLIN2, CSF1R, VASP, COMMD6, SAMSN1, STARD7, ABCA1, CYBB, PTBP3, TMEM245, LAIR1, SH2B3, FCGR3B, ROMO1, EIF2D, EXOC5, EOGT, LILRB3, OSBPL8, SLC9A6, EML4, QTRT1, HK3, FKBP10, SEL1L, LITAF, ABI1, GALM, TNIK, ARCN1, NOTCH2, ZDHHC20, RAB7A, ZC3HAV1, NCKAP1L, ZEB2, WDR82, TSPAN13, PTTG1, ALOX5AP, C21orf91, SLC37A2, IFT88, EHD4, SIRPB1, CHM, C2, DERL3, IL4I1, MXD3, CYTH1, CD82, SCRN2, TRIM21, TMX1, APOL2, ARL6IP5, RPS14, NAGK, ABCD1, ELF1, SERPINB9, ANKRD44, SLC25A6, SLC33A2, VCAM1, SNRK, DDX17, TMEM256, ARHGEF12, MAN2B2, CFLAR, CLIC2, RELL1, DPP8, GMIP, PARP14, APOBEC3B, STOM, API5, SEPTIN2, C1QC, PFDN4, ALAS1, ARV1, LAMP2, TPRKB, RAB14, TNFSF12-TNFSF13, CDV3, PTPRM, PLIN3, GLIPR2, TYRP1, HNRNPH2, CD4, MCL1, CENPH, AFF4, RAB8B, PSMG3, ARL8B, ICAM1, PCYOX1, FMNL2, VPS4B, ATF5, APOBEC3D, FMNL3, FKBP11, CR1, IQGAP1, DXO, GPNMB, TRIM44, KLF10, ATP11A, RNF38, HEG1, POLE3, RC3H2, SUSD1, EFCAB14, MIB1, STRN, LEPROT, GNA13, FMR1, G3BP2, AFAP1, SGPL1, WDFY1, ATP6V1A, HELZ, PIK3AP1, SDF2L1, LAMTOR2, ADAP2, PIK3R5, ADM, VSIG4, LPIN2, IGF2R, USP14, EEF2K, CMTM6, SLC71A2, TRIM2, FCGR1A, ARHGAP31, PPP2R3B, FLAD1, RAB8A, LILRB1, CXCL16, CHTF8, PEA15, GPD2, CD300A, TLN1, RRAS, ZNF692, RAB31, HCK, MAPK14, TMEM164, DRAM1, PLEK, CXCL9, PLEKHB2, SERINC1, TGFBR1, RDX, RANGRF, ANAPC15, STAT5A, BNIP3L, SLC16A3, DCBLD2, IRF8, NABP1, PSMD5, PLEKHO2, LAPTM5, ACSL1, COA6, KIAA0930, COX7C, GALNT18, CYB561A3, RPL23, GTF2H2, CD53, SMG1, AGO4, NAA50, MGAT5, MRPL21, ARHGAP18, RABGAP1, TDRD7, METTL5, NPC1, UGCG, EXTL1, CCDC34, RANBP17, SOAT1, TANC1, EFR3A, CD163, CPNE3, YBEY, BBX, RPL27A, OAS3, RAPGEF1, VPS13C, CNIH4, SYNGR2, CTSS, NDUFB1, FRYL, ITGB2, SLCO2B1, CREB3L4, ABHD6, LAP3, PTPN11, RPL27, MSR1, PAK2, EPSTI1, RAMP2, LSM5, PPP1R35, FMC1, EPB41L3, MAP3K8, SNTB1, SLC6A6, PAPLN, MAP4, MACROD1, ADAM19, SLC7A7, PIK3CB, IFNGR1, ATP13A3, CAMK2D, P2RX4, PSAP, FBP1, FN1, CYTH4, SERPINA1, DOCK8, EDEM1, FYB1, LIPA, NDUFA3, USP21, GNG5, DLC1, SMAP2, RCOR1, MAP3K2, ETS1, GM2A, NUP50, IL10RB, PCK2, CDK5RAP3, HK1, EP300, TXNDC17, CTSD, CCL2, TAF1D, LASP1, CD86, LAT2, SAMHD1, PPT1, SIGLEC1, FASTK, IQSEC1, GNS, GMFB, IFT20, DPYSL2, CDK7, KGD4, SSH1, SLC4A7, BZW2, NAMPT, CIITA, TEKTIP1, UBQLN1, ADAMDEC1, PNP, ALOX5, HYI, SRGN, TPP1, YTHDF3, EPS15, YWHAH, ATP5MC1, HOOK3, SLC66A3, RPL11, MREG, PRKAR1B, LRRC1, PPOX, SLC17A5, EMILIN2, LILRB4, SURF4, PSTPIP2, BZW1, UGGT2, CUTA, VLDLR, PLEKHA2, PTPRJ, KIF5B, ATP6V1B2, ATOSB, TBC1D2B, ACAP2, MOB1A, FKBP2, ADCY7, ITGA9, SPIRE1, ASXL2, RGP1, PTGES3L-AARSD1, GRAMD4, AP1S2, ANKFY1, MBNL1, HNMT, PBRM1, MYO5A, APOBEC3C, FNBP1, BSCL2, TEP1, CLEC7A, ACTR2, NINJ1, TAF13, LYN, ADGRE2, THEMIS2, SLA, PHIP, PIKFYVE, ASPH, ADGRE5, RPL19, ARMC1, STXBP1, RPL35A, MAPK1, LGMN, BPNT2, ACO1, MCM2, TNFRSF1B, GRB2, CNOT6L, NAAA, MCTS1, FAM53C, CPEB2, LCP1, SDR39U1, UQCC2, NCOA2, OTUD4, DNAJC4, PFDN6, M6PR, CCDC78, HIPK3, PRNP, TRPT1, KIDINS220, NACA, TNS3, RAP2C, RPS6KA1, TFRC, MYADM, DMXL2, CAP1, ERC1, TNFAIP3, SERPINB1, ARRDC4, ARHGAP30, OAS2, COXFA4L3, CSF2RB, EPG5, PIP4K2A, DAPK1, COLGALT1, PXK, JAK1, ARHGAP45, ATP5MK, WASF2, MAGT1, EEIG2, FKBP15, TMBIM1, DTX3L, IL4R, RBMS1, SECISBP2L, MPP1, RP9, CELF2, KPNA6, SLC31A1, MAPKAPK3, SH3BP5, ADAMTSL4, ATP6V1C1, SGTB, NENF, SPRING1, IL10RA, PLAUR, GNPTAB, HAVCR2, AFF1, CASP1, HLA-DQA1, AMPD3, TNFSF13B, PRKD3, PABPC1L, LYZ, ASAP1, LUC7L, APOBEC3F, ANKRD28, SYK, PLBD2, CD164, CD14, DOCK11, NT5DC3, ATP5F1E, MYD88, MRPL55, CCN3, PSMB4, ADAM9, CETN3, FNIP2, POMZP3, RALB, KRTCAP2, IRF2, GNAQ, CYRIB, IL6R, NDUFAF8, C1QA, GNG11

Column: jci-135-185220-s208.xlsx-Table_S2-Unnamed_2
Genes (619): SLC2A6, SERINC1, RPS6KA3, OSBPL8, STARD8, HMOX1, SERPINA1, RAB8A, RNF38, UHMK1, NAGK, MOB1A, ATP6V1C1, WDFY1, SH3BGRL, KRTCAP2, KIAA0930, RAB14, RPS14, MAP3K8, TNIK, SCRN2, NCOA4, PTBP3, ARCN1, TGFBR1, CD83, LRP1, PSMD5, CREB3L4, TMBIM1, NABP1, ATP11A, CD4, RHOA, APLP2, ITGAV, FNBP1, CD86, VPS4B, ARRDC4, GM2A, DCBLD2, PTPN11, HK1, SARAF, GNB4, DOCK11, ADAM10, GNAI2, SEC61G, APOBEC3F, RAPGEF1, GPNMB, ADA2, IFT20, AGO4, IGSF6, TOMM7, FCGR1A, FBP1, CFB, CD163, SLC66A3, COX7C, SERPINB9, DDX6, ZEB2, ANKRD28, PIK3CB, FMNL3, ROMO1, PHIP, IFT88, SCD, CTSB, TXLNA, DPYSL2, JAK1, EXTL1, ADAMTSL4, ACSL1, ETS1, DOCK8, LAT2, LAMTOR2, APOBEC3D, GRB2, SGPL1, TPP1, ZDHHC20, SMAP2, EIF2D, UQCC2, ADCY7, ARMC1, LAMP2, GPR155, CHTF8, C2, TBC1D2B, GMFB, PLA2G15, IL13RA1, ICAM1, CDK7, ADM, TMEM109, GNG5, EHD4, MYO5A, FMNL2, AFF4, RGP1, PIP4K2A, HOOK3, GPD2, ASPH, WASHC4, HLA-DQA1, ARHGAP45, RELL1, TNFSF12-TNFSF13, FNDC3B, IQSEC1, CTSD, FCGR3B, CSF2RB, LRRC1, RANGRF, EML4, PABPC1L, C21orf91, ALAS1, FSTL1, ATP5MC1, PARP9, PAPLN, GLUL, CPEB2, KLF10, LCP1, FCN1, OAS2, DNASE2, TFRC, TRIM21, LAP3, MRPL21, PPP2R3B, ZFP91, CLIC2, ATP6V0D1, ABI1, TGFBR2, SDF2L1, SLC12A7, C1QTNF3, EEIG2, DXO, NPC1, CYBB, ATP6V1B2, TARBP1, ERC1, HNRNPH2, AFAP1, FLAD1, CTSS, DLC1, SEL1L, DOCK2, BZW1, PSMB4, YES1, CASP4, GRAMD4, KGD4, LITAF, MIB1, CCDC78, TDRD7, CLEC7A, GPR107, NUP50, GK, MPP1, RPL11, TACC1, NUMB, GMIP, TREM2, BNIP3L, HK3, LSM5, MS4A7, ATOSB, GNS, ARHGEF12, GALM, LPIN2, ARHGAP18, TXNRD1, RPL23, PRNP, LILRB1, COLGALT1, SLC31A1, ABCA1, RDX, CYTH4, ACAP2, SURF4, CYRIB, DNAJC4, MORC3, PUSL1, CXCL9, PTTG1, CYTH1, NDUFAF8, BSCL2, PSMG3, CD82, EP300, SNRK, OTUD4, POLE3, ATF5, TRIM44, STAT5A, SLCO2B1, MRC1, PPP1R35, LEPROT, YWHAH, RANBP17, GNA13, PRKAR1B, PFDN6, SLC17A5, PARP14, HCK, LUC7L, CD44, CD14, IL4I1, PAGR1, COA6, PLEK, RNF185, PLSCR1, EFR3A, ARL8B, MAP4, IRF2, LSS, NCOA2, SH3BP5, IL10RB, GALNT18, ADAMDEC1, NT5DC3, IQGAP1, CAP1, MAN2B2, COMMD6, APOBEC3C, SLC16A3, CASP1, RCOR1, ABHD6, CPM, PCGF2, TSPAN13, METTL5, APOBEC3B, HIPK1, CNOT6L, ST14, ATP13A3, CR1, FAM91A1, RPL35A, PIDD1, CD300A, STOM, SLC71A2, NFIC, RALB, CPNE3, ASAH1, NCOA7, HEG1, IL6R, STARD7, DNAJC19, SSH1, SLA, RNF213, ASXL2, ACO1, ITGAL, DMXL2, CDC42SE2, COXFA4L3, PIK3AP1, MBNL1, CIITA, CCDC34, GLMN, SLC37A2, CAMK2D, LAPTM5, PLEKHA2, OAS3, MCL1, AMPD3, CSF1R, SORD, SERPINB1, NCOA3, LIPA, ZC3HAV1, ADAM19, YBEY, RPS6KA1, FKBP10, MAPK14, DDX17, CELF2, CENPH, PCK2, FKBP11, SLC4A7, RASGEF1B, API5, STXBP1, RAB27A, RBMS1, EPB41L3, SECISBP2L, SLC6A6, MGAT5, TXNDC17, ELF1, ACTR2, NDUFA3, PAK2, PLIN3, SMG1, WDR82, SIRPB1, CAPZA1, FKBP15, ARHGAP31, RRAS, FCHO2, TPRKB, BZW2, CCL2, NRAS, ADAP2, TLN1, DERL3, SAMSN1, BICD2, TANC1, KPNA6, FRYL, MREG, NACA, EPSTI1, PGK1, FASTK, XRN1, PLAUR, THEMIS2, C1QA, TAF1D, ARHGAP30, FAM53C, DAZAP2, CD164, ITGAM, USP21, VSIG4, BMPR2, PLBD2, DPP8, MXD3, PEA15, NENF, CUTA, PRRC2B, EXOC5, LYN, ATP6V1A, TRAK2, LGALS9, PI4K2A, SPIRE1, VASP, DRAM1, LPXN, RASSF2, TEKTIP1, SOD2, M6PR, FCGR3A, C1QC, SIRPA, RC3H2, RP9, NAA50, USP14, DAPK1, PSTPIP2, PLXNC1, CYB561A3, RPL27, MST1, MAPKAPK3, FKBP2, DTX3L, PXK, VLDLR, UBQLN1, CASP8, CDV3, EVC, ADGRE2, P2RX4, MYADM, NAAA, CHM, BPNT2, GNAQ, EEIG1, TNFSF13B, CMTM6, RPL27A, EFHC1, SLC7A7, B4GALNT4, POMZP3, EEF2K, PTGES3L-AARSD1, AP1S2, PPOX, ZNF692, RAB8B, PTPRM, ARL6IP1, TAF13, SLC33A2, RPL19, SH2B3, FN1, ITGB2, CD53, SRGN, IL4R, EFCAB14, RAP2C, PIKFYVE, ATP7A, NPL, UGCG, TMEM164, MCM2, SAMHD1, EPG5, HSPA13, GLIPR2, HIPK3, NOTCH2, SUSD1, EPS15, LILRB3, NCKAP1L, PLEKHO2, NINJ1, LRRK2, TMEM245, EMILIN2, CNIH4, AFF1, PIM1, SLC9A6, APOL2, SEPTIN3, WASF2, MYD88, ALOX5AP, CFLAR, ASAP1, METTL26, MRPL24, IKBKE, PTPRJ, ACSL4, PLIN2, PAG1, YTHDF3, FNIP2, ARL6IP5, PFDN2, CXCL16, HAVCR2, TMOD3, ATP5F1E, CDK5RAP3, MSR1, MRPL55, KIDINS220, QTRT1, HYI, FAM120A, PLEKHB2, RAMP2, G3BP2, ATP5MK, LYZ, NAMPT, PBRM1, GNPTAB, PIK3R5, TPD52L2, TXNIP, LRP10, ATP11C, VCAM1, SEMA4D, ITGA9, MAPK1, RPLP1, GNG11, FYB1, TRPT1, HK2, BOLA2, RPS21, RABGAP1, CORO1C, NCF2, SGTB, VPS13C, NSUN6, TNS3, BBX, SLC25A6, ARV1, ANKFY1, LASP1, SPRING1, PSAP, TMX1, TMEM256, PRKD3, PHF14, SIGLEC1, HNMT, LAIR1, ANKRD44, MAP3K2, LILRB4, NDUFB1, STRN, CD68, GTF2H2, PAFAH1B2, SASH3, IL10RA, TNFAIP3, HELZ, IGF2R, B4GALT1, TNFRSF1B, PNP, IFNGR1, ADAM9, UGGT2, SYK, EOGT, MAGT1, CERK, RBP1, SYNGR2, HTT, LGMN, TYRP1, CETN3, TEP1, SOAT1, MARCKS, MACROD1, PFDN4, SLAMF8, KIF5B, RAB2B, KLF6, ANAPC15, EDEM1, PPT1, DDX21, RAB7A, FMR1, SUSD6, SDR39U1, SNTB1, ALOX5, RAB31, PCYOX1, ABCD1, IRF8, TPD52, TRIM2, MCTS1

Column: jci-135-185220-s208.xlsx-Table_S11-Table_S11_List_of_differentially_expressed_genes_in_MM-337_and_MM-505_melanoma_PDX_models_treated_with_vehicle_or_Cobi_Reg
Genes (1296): CENPN, OSTM1, ARHGEF39, SLC8B1, SALL2, NADSYN1, CCNE1, ZBTB4, FAAH, ATL1, EML4, KDM6B, APBB3, TPCN2, ADGRL2, CHAF1A, KIAA0040, KIFC1, MAP4K5, TMEM129, WDR77, WDHD1, SLC35E4, HSPG2, TEDC2, CUL9, NSDHL, THAP10, MSH6, UBXN6, ZC3H13, E2F2, GGH, KIF13A, HYLS1, CCNB1, SH2D4A, CENPF, SLC26A11, AMOTL1, GLS, BSDC1, SNX10, SLC25A42, PTPRG, SLC25A10, CDC25C, LEPR, INCENP, KSR1, CTSO, LRRC43, CKS1B, BTG1, JDP2, TGM2, EZH2, ST3GAL4, HNRNPL, CD320, MCM4, RECQL4, TMC8, ACTN4, FHIP1B, CHST7, LRRC75A, PIGZ, RAD51AP1, HPDL, TFAP2E, RHD, ANAPC7, ANLN, SNAI1, GTF3A, CDC45, CENPM, WDR47, KLHDC8B, POP7, MCM8, CDKN2C, HS2ST1, HMGCS1, PSIP1, NUDT15, DYRK1B, DUSP22, STAB2, RAN, CCNA2, POC1A, TAF1B, TMEM187, FAM111B, CHEK2, DAZAP1, NRGN, CSPG5, VXN, TPM3, PRMT1, HNRNPD, GRIN2D, FLYWCH2, TLCD2, MSN, CCDC138, TJP2, MT2A, PAQR8, CNIH2, SMPD1, IMPDH2, PRDX6, SLC39A8, PBXIP1, MPDU1, CAP2, RCC1, KCNN4, TUBA1C, CTSF, LTBP4, HSPA12A, STIP1, TCEA2, GPR19, NUCB1, MCM2, DLEU7, PRPF4, HHAT, TMEM8B, JPH2, C1QTNF12, FOXP1, HSD17B14, CITED1, ADGRF5, CHEK1, TM7SF3, HSPE1, ST3GAL1, FABP5, ATAD5, SUV39H1, CES3, SNX5, C1orf74, BTBD3, ZNF367, MBNL3, QSOX1, CLIP1, PIGU, PHTF2, FKBP5, SQLE, TNFAIP8, IQGAP3, POLR2L, DCST2, SLC39A13, POLR2I, NUSAP1, NET1, CDCA2, KCNC2, VIM, UBE2T, TMPO, GPSM2, UBE2C, EFEMP2, ZNF783, CCN1, CCNE2, LRRC20, RAD51, CORO1A, CCDC77, FBXO43, ZWINT, APIP, ZSCAN5A, GCAT, LPIN3, PTGR3, MZT1, BIRC5, KPNB1, CENPE, SLC7A1, RTKN2, DIAPH3, C2CD4D, UAP1L1, KIF22, CYB561D1, PPAT, B4GAT1, KCNH8, PDSS1, TSPAN10, HROB, FAM174B, SNRPA1, IL17D, BRIP1, CSE1L, DDIAS, LDLR, CEP85, CTSE, PPM1M, HHIP, TOMM40L, CDC20, NEK3, GPX1, COBLL1, TNFSF12, FIGNL1, DUSP8, CCSAP, FEN1, CKLF, PTPA, GTPBP3, ARHGAP27, ZNF675, MSH2, CTNS, SPDL1, AEN, MARK4, MCCC2, AMT, ANKRD42, GALNT2, MAP1LC3B2, HNRNPDL, ESPN, PSMC3, LSM2, TOMM5, LAMB2, MID1IP1, AURKA, BAG2, HNRNPF, EIF4A1, PSME2, MRPL17, GCH1, ORC6, SIX5, DLEC1, PLSCR3, WDR76, ETV4, APOBEC3B, CSAD, SLC2A11, PELI3, SERBP1, TBCD, METTL1, RXRG, CDCA5, SH2B1, TUSC3, NCAPD3, COMTD1, DCK, RHNO1, MKRN1, SLC39A14, BARD1, L3MBTL1, EXOSC9, TBC1D2B, BCL2L12, MMP16, C1orf54, PLXNB1, NRROS, CDH24, MMRN2, PYCR3, LRPPRC, LRRC27, KNL1, CPN1, PRPS2, GULP1, MNMIP1, PMEL, PLK4, TRPV1, POC1B, PPP2R5B, ACY3, KCNIP3, LRCH3, MFGE8, TIMM10, LYZ, DHTKD1, ZDHHC11B, FLCN, KIF15, DBF4, LIN54, RNASE6, ANP32A, UTP20, ABR, MAMLD1, POLR2D, IL17RA, THRB, TMSB15A, ADAT1, CCDC180, HMGN2, MYBL2, SHISA2, WBP1, PINK1, PNP, CENPX, POLQ, CENPP, TRIP13, NDUFB9, BCL6, NISCH, CCR10, CALM1, ATP5F1B, SLFN5, LSM4, SMARCD3, COPS6, PBK, SEMA3C, BUB3, BRI3BP, TBXAS1, DUSP6, DGKI, BRCA2, POLE, TBX6, WDR62, BLCAP, CXorf65, PNRC1, FAM220A, BCAN, RBM12, RBL1, FAM174A, ZBTB47, ZNF331, CLPB, CFAP410, TPP1, SNRPB, GINS2, CCT3, C5orf34, RFC3, ADAMTS13, DR1, HEMK1, GNPNAT1, TSPAN15, NLE1, TMEM38B, RFC2, FSTL1, SHF, ANKHD1-EIF4EBP3, TRIM2, AZIN2, GSTCD, PHB1, LDB1, PAX3, SLC36A4, NOP2, STAC3, PRIM1, RUVBL1, SNRPC, APOL2, MYO15A, STARD4, C1QTNF1, PRSS35, CFAP276, RHOC, ARL4A, UQCC2, DPP7, PIF1, SNRNP25, G2E3, U2AF1, SLC47A1, XRCC6, GJB1, UCN2, LIN7B, ZGRF1, ATP8A2, PPP5C, TASOR2, SWAP70, AMPD3, NUP35, CDT1, HNRNPA3, CIP2A, IL2RB, CDK5R1, KIF18B, ALDH1A2, POLR1A, ERCC1, HSF4, NPFF, SRMS, LCORL, TBX22, FBXO5, RNASE10, IL17RC, KPNA2, ARL6IP5, PERM1, FAM161B, SCML2, UNC13D, PEBP1, GCSH, CTSD, DNMT3B, POLE3, DNM1, SRSF7, ETNK2, IFIT2, PGP, TRAIP, AURKB, HEXA, DEK, PIMREG, TBL1XR1, BEST1, FAM180B, GGT7, CDCA8, POLR3K, WDR4, NAPSA, LRSAM1, PINX1, PLAUR, MVD, SREBF2, PKN3, THOP1, CELSR2, NOLC1, MTFR1L, PLP2, HNRNPA2B1, IQSEC2, KIF2A, SNX13, MAML2, KIF20B, TTLL3, G6PC3, DARS2, RAD23B, DLGAP1, TMC6, IER2, LYPD1, OPRL1, TMEM102, PNCK, PPIH, SIDT2, CKAP2L, DTX3, SMCHD1, CCNL2, RPL39L, LRP10, CREB3, WEE1, CEP152, EFNA5, MELK, TIMP2, PARP1, ANKRA2, NAP1L4, GRPR, TBKBP1, PTBP3, CD27, RNASET2, SNRPF, AP2S1, CENPU, FOSL1, GALT, TFAM, MRTO4, TAFAZZIN, TACC3, PHF10, TMEM86A, BORCS6, SCUBE3, POLD4, EIF2B3, SYT14, HELLS, TMUB2, FANCC, CENPI, NAGK, NEMP1, ITIH4, CENPS, LMNB1, PTPRF, EFNA4, HADH, WBP1L, UBE2S, SGSH, LOXL2, LRR1, ZNF641, FBL, PEG10, DST, CDK18, SLC20A1, METAP1, PGAM2, OASL, TPPP3, FLNB, BMF, TRPM1, FBXO44, RFC5, KLF15, C2orf69, XRCC3, NCAPG2, NUP58, RNASEH2B, MYO10, PLCXD1, ABHD6, COX8A, SLC22A17, TK1, EPS8L2, SETD9, POLA1, WNT4, INO80C, MYO18A, E2F8, HASPIN, UNG, OPTN, PRDM7, PRMT3, LRGUK, GPR18, BBS5, ARFGAP1, TMEM175, POLA2, CLU, CDH15, IFIT3, CHST12, SSRP1, TMEM219, MTCH2, ESPL1, ISYNA1, CEP72, SCFD2, GABARAPL1, MCM5, SRPX, SNRPA, AKAP17A, IDI1, CMSS1, PDK2, PSMD11, MARCHF2, DYNC2I2, SLC15A4, FLVCR1, HNRNPM, PPP1CA, MRPL24, PDGFA, SLC44A2, CCDC15, PLD3, TMEM150A, RHEB, RNPS1, DTL, FBXO32, SLBP, LURAP1L, RRM2, MTMR11, CTTN, SLC6A8, TTLL1, ZFYVE1, CD63, CLCNKA, C16orf86, LYRM9, NICN1, TAX1BP3, TMEM97, CEP85L, ADCY6, OLFML2A, CDC42EP2, C1QTNF4, CRACR2B, KIF2C, PPIA, SH2B3, MMP23B, OS9, SIGMAR1, TROAP, ADAMTSL4, GNL3L, CEP97, SEMA6C, GRN, CHD1L, ZNF551, RMI1, H2AX, DNMT1, CACYBP, MAGOHB, VPS18, ZW10, CCDC107, RAB3D, MXI1, CCDC167, DEPDC1, TFAP2A, PIK3IP1, TONSL, FKBP9, NT5DC2, DNAH14, CKS2, TMOD1, DNAAF11, RUMY4, LPIN1, RUVBL2, LZTS1, TMEM141, RAB3A, PRKDC, RSRP1, HAPLN1, DHX58, ZAP70, FCER1G, ZNF219, TOMM40, SACK1H, KIF18A, SLC25A5, HIRIP3, ACLY, SLC25A29, CENPO, H2AC20, PLPPR2, VASH1, NRM, KIAA1755, SUGP2, R3HDM1, POMK, H1-5, AMOT, ACTR3, SAXO4, SIRT2, PMF1, GTF2IRD1, MAN2B1, ADGRE2, CDKN2D, HNRNPR, IER5L, TUBG2, RBPMS, FANCA, B4GALT1, BLVRB, PDZD7, TOE1, TMPRSS5, TTC8, CFL1, IL34, CHRNA5, TNFRSF14, CLBA1, PHLDB3, EXO1, XAF1, SMC4, CFAP119, LPAR2, PDE4DIP, BET1L, CKAP4, RAP1GDS1, PKMYT1, CALCOCO1, PRSS23, DHFR, TTC21A, PICK1, HAUS8, NDC80, C21orf58, MSMP, TCEAL3, CYB5D2, DUT, KIF11, ANAPC1, DCP2, CNTNAP1, HJURP, GPD2, GLRX2, STIL, CSTF2, INTS7, MT1E, TOMM22, MAD2L2, LRATD2, TRIM17, HSD17B3, IL23A, BLM, GPATCH4, CD72, EIF4EBP3, SEMA6A, SUV39H2, ITGA10, RASSF4, KLF9, SMOX, MAST3, DNAJC9, MCM6, SKA3, PPRC1, USP1, ARHGEF17, CKAP2, RBBP7, FXN, SYTL2, C4orf46, SEH1L, DSN1, CISD1, TAF5, CLCNKB, NUP188, GNG5, PCCB, TTF2, CNOT12, GATM, CCN5, STK10, ZNF575, SNX33, GAA, HSPA6, PSMD1, PARVB, CEP41, ABHD3, TIPIN, RRP12, SKA1, GSTM2, GPRC5A, ITGB3, TPCN1, PA2G4, POU3F1, NUDT1, ZNF738, IGSF10, DLL4, E2F7, C1RL, ELMOD3, ABCA6, MIB2, ASF1B, ALOX12, YPEL1, C11orf71, ICAM1, TRIM24, NPM3, PLK1, CYP51A1, CSPG4, FARSB, TTYH2, TICRR, VEGFA, MKI67, ODC1, KIF24, MOCOS, IMPA2, CCDC24, MAPRE3, RABAC1, MNS1, TBCK, CGN, KLC4, CHST3, PCLAF, ST6GALNAC2, HLX, ZNF775, NSD2, KIRREL3, DBI, TNPO1, TIMM8A, CBFA2T2, MCM10, MTFR2, POLR3G, WFDC3, COQ2, LAT, KNOP1, CTLA4, SIN3B, SKA2, HDAC6, CCT5, DHCR24, GSDMB, DUSP4, FDPS, FAM131A, RPS6KA5, SNX21, PRR11, SLC5A10, TNFRSF13C, PDE4C, CCNB2, GTF3C6, NIF3L1, BORA, HSPD1, CTPS1, FZD7, DUSP5, SRSF10, TUBA1B, FTL, EIPR1, IPO9, ERG, MCTP1, DHX33, MIDN, MAD2L1, FIRRM, NDRG2, GNPTG, DAPL1, MICAL1, IFITM3, CDC6, DIPK1B, MTBP, ACAT2, CAVIN1, UBR7, PAQR4, FAM90A1, ORC1, ELOVL5, IL17RE, HMBS, LAPTM5, CCDC159, AUNIP, MARS2, COQ10A, DOCK2, STAT2, SPIN4, RNASEH2A, KLRC4, SAMD4A, REXO5, GLMP, GINS3, AFG2A, C9orf40, FOXM1, LIF, MYOZ3, CDKN3, TEP1, OTULINL, IRF4, TOPBP1, WIPF1, NCAPH, HMGB1, PHF19, KIF14, DCAF5, PPIL1, VDR, FASN, STARD10, FAM110A, SCLT1, MYBL1, SLC35B4, ALYREF, URB2, TMEM178A, TIMM50, CCNYL1, TBC1D4, KLRC3, VRK1, MCM7, POGLUT3, DCLRE1B, BRD3OS, TYMS, DCTPP1, PLP1, POLD3, XRCC4, GTSE1, NME1, ANP32E, EIF2D, CUL7, CPA2, DNAJC1, FCGR2A, PLD2, GPR137B, ACBD4, SULT2B1, NQO1, NEU1, GOT2, UBE2N, TPX2, NAA15, TRIP10, RAB5B, CHST11, WDR91, NUF2, CDCA4, ABCA1, DEPDC1B, ATAD2, PRAME, NOP58, ARSA, TTK, DDX39A, AGPAT5, MVK, ELOVL6, TFE3, ZNF133, ZNF827, ARMC6, MRPS15, POLN, DNASE2, LRP8, CIT, CYB5B, DUSP16, LTBP3, JAG1, IFITM10, XRCC2, SGO2, TIMELESS, TMEM268, APOL6, VPS39, HMMR, RMI2, ARMCX3, IFI27L2, G3BP1, MST1, SMG9, HARS1, GEMIN4, SNRPD1, CNTRL, USP20, RETSAT, KIF4A, GDPD3, TRAF3IP2, NASP, CHTF18, STK17A, SHCBP1, TLCD1, SEPHS1, ANKRD34B, GEN1, TOP2A, TLE1, GGCT, PLA2G6, TIPE1, ARMCX1, RBBP8, TFB1M, NCKAP5, DNA2, MROH7, CCNF, MCM3, NOTCH3, FADS1, TOM1, INSIG1, PAICS, BEX4, ESCO2, CMTM5, PAXIP1, CENPH, TAFA3, GINS1, PHKG1, PCNA, NCAPG, TMX4, NCAPD2, EFTUD2, OLFML1, CDCA7, PFKL, CEP135, SLC35C1, RACGAP1, MMS22L, DLGAP5, GUCY1B1, MTHFD1, BCORL1, SAE1, ZBTB7B, DUOX1, DENND2B, GAR1, NNAT, STK17B, LBR, IRX6, GSTO1, EBP, TMCC2, PARPBP, GINS4, DEPP1, MTHFSD, DTYMK, SMC2, COL27A1, TWNK, ADIRF, COL16A1, SKP2, IL11RA, KIAA0586, ARLN, PMP22, CCDC34, PPM1G, YBX1, CPB2, ZFYVE27, MRPL37, CEP128, KLRK1, EEIG2, PSRC1, OSBPL2, BYSL, NDC1, MAP3K20, MAN2B2, ARMH1, FXYD3, JUP, PPP1R26, METTL8, CEP57L1, ARMCX2, CD83, GTF2IRD2B, CYB5R1, CBFB, ILF3, SRSF3, ELN, SNRNP40, COL11A2, RGS13, CENPA, GALE, RHBDL1, RIOK1, CRELD1, ANG, MPZ, NEURL1B, RCC2, DSCC1, CENPK, LRRC75B, ZDHHC24, SPAG5, H2AZ2, ZNF853, ABAT, TNFRSF1B, CDCA3, ZBTB45, SYNJ2, TRAP1, TUBG1, ZGLP1, VPS37D, CDC25A, MYLIP, SYT11, LIG1, UPP1, LYAR, ZER1, BEND5, PDLIM3, ZNF425, LYPLA1, FAM117A, PAQR3, TFEB, BRCA1, AIFM3, MAGEA1, POLD2, CLSPN, EME1, SOX4, PSMC3IP, KNTC1, UCHL5, SLC5A6, ATP5MF, FNDC11, CXCL8, PNKP, METTL25B, LIN9, POMT1, MXD4, BBOF1, CDC123, FANCD2, POLD1, CDC25B, NPR3, FANCB, SFXN2, ASCC3, FANCI, TFAP2C, ZNF726, MACROH2A1, BUB1, CTSC, NPAS3, RNF215, DCXR, RAD18, LRP4, CEP55, LZTS3, PROCR, GMNN, SRPK1, TSPYL4, LMNB2, MASTL, CASTOR1, CLSTN3, ELAVL1, ITPRIPL1, BUB1B, GLUL, AK8, RRM1, FAM81A, RAD54L, FANCG, TBC1D2, FCGRT, IGSF22, SMC1A, SYNCRIP, MCMBP, ATP5MC3, CBX5, IPO5, TUFT1, NEK2, ECHDC2, ID1, CBX3, ATIC, RANBP1, NUMA1, CHAF1B, SFPQ, POLE2, TEDC1

Column: jci-135-185220-s208.xlsx-Table_S11-Unnamed_2
Genes (1312): JPH2, DHFR, OTULINL, DUSP8, ATP5F1B, HMGB1, CNTNAP1, CFL1, GGCT, BTG1, INCENP, RAB3A, UBE2C, MIDN, NNAT, BLVRB, KCNC2, THOP1, KSR1, RNF215, PRDX6, CFAP276, URB2, GALE, UBE2S, TFB1M, ARMH1, SMC4, COBLL1, NIF3L1, SAMD4A, LRSAM1, ISYNA1, HNRNPA2B1, AK8, MZT1, COL16A1, TUSC3, DUSP5, MACROH2A1, AMT, CSAD, NCAPD3, PKN3, ZNF575, CDH24, MAML2, GAR1, POLR2L, CCDC24, TYMS, PLK1, MRPL24, CENPK, LURAP1L, SKA1, PPIH, SOX4, SLC25A10, OASL, CTPS1, FARSB, SYT14, KIF11, LZTS1, LRR1, CDC25C, C16orf86, SAE1, DUT, MROH7, HASPIN, PCLAF, ANAPC1, RMI1, PDZD7, FBXO44, CAVIN1, MAD2L2, NPFF, WDR47, MARS2, CYB5B, ITPRIPL1, RAD23B, SLC25A29, CLSTN3, POLA1, DST, YPEL1, GRN, KIF4A, MDC1, HMGN2, PARVB, SLC25A42, ATP8A2, GCSH, BORCS6, SLC39A13, POLE, COX8A, MVK, WNT4, LSM4, TMPO, CDH15, TIMELESS, SMG9, CTSE, TMC6, BEST1, MCM7, INSIG1, MTHFD1, MCM4, HSPE1, ADGRF5, PLP2, R3HDM1, ZW10, C1QTNF12, TMEM86A, PBXIP1, NEURL1B, NOP2, SRSF10, FCGR2A, HSPA6, BEND5, TIMP2, ANG, CEP128, LPIN3, SNRPA1, PRMT1, CCNE2, RAD18, COQ10A, SYTL2, PGP, MCM2, CIP2A, DBF4, PRPF4, OSTM1, C2CD4D, VPS18, FABP5, IL11RA, HIRIP3, SLC36A4, ELN, CDCA3, ARL6IP5, PAQR8, NISCH, GALT, RAD51, TMEM187, HLA-C, DLEC1, BET1L, MYO15A, HARS1, ZER1, RAN, ELAVL1, PSRC1, MCM3, ZNF853, HS2ST1, ZBTB4, NICN1, LAT, KCNIP3, TGM2, POLR2D, TRIP10, PRKDC, LRRC43, POC1B, AP2S1, KNL1, NUP35, NCKAP5, DUSP16, CDCA4, CUL7, GPD2, E2F2, CDKN2C, CELSR2, LZTS3, HMMR, DENND2B, NCAPG2, FAM161B, LRATD2, BLCAP, IFI27L2, KIF15, SPDL1, NAP1L4, CENPO, RAB3D, WDR76, SLC2A11, PHKG1, ST6GALNAC2, CDC25B, CDC25A, COQ2, MYOZ3, SMARCD3, GINS2, PSMC3, OPRL1, DLEU7, SNX33, STK10, CCL5, CTTN, FBXO5, GSTM2, EFTUD2, TPPP3, CDC123, CLCNKA, MAP1LC3B2, ADAMTS13, PLK4, GAA, PRR11, ABAT, ZNF551, HSD17B14, SWAP70, IRX6, RRP12, ZNF133, CENPF, TBX22, CMSS1, GTF3A, MBNL3, TTC8, NEMP1, SFXN2, GINS1, RNASE6, ICAM1, CPN1, FBXO43, SKP2, APBB3, TMPRSS5, TAF5, SNX21, CASTOR1, PIF1, MOCOS, TICRR, NUDT1, CDK18, GPR18, FBL, CDCA2, ABR, TEP1, TMEM219, DPP7, ARMCX1, SLC39A14, ZNF775, SRPX, SNRPB, GCAT, CHAF1B, TTLL1, TAF1B, POU3F1, MCM8, HNRNPL, NRM, DNAJC1, LYPD1, PHF10, TAX1BP3, PTGR3, STARD10, PRMT3, SNAI1, KIF14, NOP58, CTSO, PSIP1, RFC3, WEE1, JAG1, ZFYVE27, QSOX1, EXO1, LRCH3, SH2D4A, ABHD6, DEPDC1, ANLN, TRAF3IP2, CAP2, CLCNKB, COPS6, ESPN, CUL9, SUV39H1, GOT2, IDI1, EIF4A1, CORO1A, ZNF738, MIB2, ZNF726, SNRNP40, DNMT3B, TMEM268, ARFGAP1, ATP5MF, CDC20, MNMIP1, UAP1L1, IPO9, RFC2, ZSCAN5A, PROCR, SNRPF, SRCIN1, TBXAS1, SLC6A8, TBL1XR1, MELK, PLAUR, METTL1, BAG2, AMPD3, TRIM17, OS9, FANCG, DDIAS, NOTCH3, PLXNB1, FXN, DSN1, TOMM40, HSF4, RFC5, NLE1, CCN1, RECQL4, GRPR, KIF2C, GRIN2D, PRAME, SLC44A2, NSDHL, TOE1, CHST11, GTF2IRD1, EML4, LTBP3, PARP1, STAC3, TIMM8A, PIMREG, IMPA2, SLBP, CTNS, TTLL3, GABARAPL1, SPIN4, WBP1, WFDC3, METTL8, DARS2, KNOP1, SAXO4, TPCN1, CCNYL1, TOMM5, MMRN2, FAM174B, ABHD3, SPAG5, E2F8, IL17RE, NDUFB9, WDR91, CDC45, MRPL17, TK1, SSRP1, SEMA6C, ZNF425, MRPS15, CHD1L, SUGP2, GEMIN4, DNM1, TAFA3, OLFML2A, CRACR2B, FKBP9, MASTL, NDRG2, FANCD2, TBX6, CLIP1, TTF2, CENPP, TIMM50, BBS5, TBCK, USP1, PKMYT1, BLM, LOXL2, MARK4, PINX1, CLPB, CDK5R1, CKAP2, BRD3OS, DHCR24, CSE1L, GPSM2, IL34, ATAD2, UCN2, NATD1, SEMA3C, PPP1CA, APOL2, SLC39A8, NPM3, AFG2A, UCHL5, CCN5, TIPIN, LCORL, GLS, HELLS, IMPDH2, HSPG2, DUSP22, PAXIP1, HNRNPF, LRRC20, CCDC77, EIF2D, ITIH4, SCUBE3, WDR77, CALM1, ZGLP1, MYBL1, SHF, KLF15, RBM8A, HNRNPR, FIGNL1, TONSL, ZNF827, CHAF1A, RACGAP1, SHCBP1, CCNF, VPS37D, MMP23B, LIG1, PHLDB3, MAMLD1, PDGFA, SLC35C1, RBPMS, FEN1, TOP2A, EFEMP2, UNG, KIF24, IL23A, BEX4, SH2B1, MTHFSD, AKAP17A, CYB5R1, ANKHD1-EIF4EBP3, GPATCH4, ZDHHC24, PCCB, ERCC1, DEK, AEN, EPS8L2, DDX39A, MYO18A, CEP57L1, TPX2, CCDC15, LIN54, NAPSA, TFAP2A, PSME2, IFITM3, MKI67, SMPD1, SMOX, ST3GAL4, ORC6, LRRC75B, SEMA6A, CLBA1, TMEM141, XRCC3, PTBP3, TASOR2, FHIP1B, DNAH14, TBC1D2B, FAAH, ARHGEF17, DEPP1, TBKBP1, GTPBP3, NRGN, CCDC138, OLFML1, IL17D, TUBG1, ECHDC2, LMNB2, CISD1, NUMA1, SRSF7, ZWINT, ANKRA2, MCM5, ACTR3, STIP1, ELOVL5, KNTC1, RETSAT, HNRNPD, TUBB, UBXN6, SRSF3, CDC42EP2, PNCK, TMOD1, RHOC, SYNCRIP, MAGOHB, HAPLN1, NUSAP1, SALL2, DNMT1, FOXM1, MMP16, GGH, EBP, CGN, STK17B, C11orf71, CCNB2, ACAT2, APOL6, MAN2B2, SLC15A4, CCNL2, TSPAN10, PRSS35, AIFM3, PFKL, BCAN, ADCY6, PAQR4, POLD1, CPB2, NUCB1, TBC1D2, BSDC1, PPIA, PCNA, UBE2N, DHX58, POLQ, DCP2, STAT2, MTFR1L, SACK1H, HSD17B3, UPP1, KIF13A, RAD54L, DIPK1B, DUSP14, TCEA2, DGKI, ARHGAP27, GTF2IRD2B, CENPM, U2AF1, ETV4, KIF18B, GTF3C6, POLE2, KLC4, ANKRD34B, AURKA, NPR3, MVD, ARHGEF39, CHST12, TMEM129, AURKB, CES3, SNRPC, RCC1, CENPI, MAN2B1, TMEM175, TMCC2, PRPS2, SRMS, TSPAN15, ZNF783, MXD4, COL27A1, METAP1, CDCA7, NCAPH, TIMM10, PINK1, UQCC2, NBPF15, CITED1, NEK2, CREB3, MST1, MPZ, IQSEC2, DUSP4, GDPD3, CYB561D1, FAM81A, ARLN, FAM131A, TEDC1, TMEM38B, ATIC, MAP4K5, GSTO1, SETD9, PPIL1, EEIG2, HADH, NT5DC2, CCT5, MPDU1, RNPS1, STK17A, RRM2, RRM1, ZNF219, CCNA2, CD63, ESCO2, MCM6, C1orf54, COMTD1, GNG5, RAB5B, PPP1R26, CEP135, GALNT2, RDM1, GPR19, G6PC3, CCDC167, DR1, C1orf74, KLRK1, CCDC159, MAD2L1, SCFD2, CFAP119, DNASE2, DHTKD1, ASCC3, CCT3, LIN7B, PSMB3, ADAMTSL4, GLRX2, PAQR3, BYSL, LAPTM5, PNP, PRRT1, SCLT1, GUCY1B1, CDT1, HMGCS1, GNPNAT1, GTSE1, APIP, CCDC180, ZNF367, LRGUK, SNX10, POLR2I, THAP10, TUBA1B, PMP22, TUBG2, POMT1, TMEM150A, CALCOCO1, EFNA4, EIF2B3, NPAS3, CBFB, TFAP2C, GPX1, TRPV1, CMTM5, MICAL1, KIF18A, TOPBP1, FOSL1, TM7SF3, PEBP1, RASSF4, LPIN1, NUP188, MAP3K20, PRIM1, CXCL8, SLFN5, GCH1, RGS13, RXRG, RAD51AP1, HYLS1, AMOT, GULP1, RBBP8, IPO5, ATL1, USP20, AUNIP, FAM220A, SIRT2, CEP41, ETNK2, ACY3, LRP10, DIAPH3, SNX13, TCEAL3, DCST2, TMEM97, ATP5MC3, MSH2, SLC25A5, TMEM8B, BRI3BP, E2F7, FAM90A1, SKA3, KIAA0586, POP7, KIRREL3, ITGA10, IL17RC, PSMC3IP, HLA-E, TRIM24, ACBD4, SIN3B, CKLF, SLC47A1, SLC5A6, POLN, OPTN, RUMY4, CIT, MFGE8, POC1A, CXorf65, WDHD1, KDM6B, PDLIM3, CCNB1, ZBTB45, DTL, FAM117A, PAICS, POLR1A, GJB1, BUB1, TRAP1, JUP, RTKN2, CDKN2D, TOMM22, SYNJ2, CFAP410, BCL2L12, TLE1, TNFSF12, SHISA2, FCGR2C, HSPA12A, EIF4EBP3, CBFA2T2, INO80C, NUF2, MT1E, MCCC2, NAA15, ZNF641, LRP8, CEP85, MYO10, PIGZ, FIRRM, WDR62, CEP72, ABCA6, LEPR, PRSS23, MSH5, PDK2, TACC3, BIRC5, BRCA2, CRELD1, H3C3, TSPYL4, CHEK1, PMF1, ITGB3, FASN, STARD4, ZNF331, MAPRE3, YBX1, EFNA5, TPCN2, CDCA8, TNFRSF1B, NOLC1, CPA2, SNRPD1, SKA2, SNRNP25, SLC26A11, HNRNPM, KPNA2, CENPH, GMNN, IFIT3, C2orf69, CEP97, NDC80, POLR3K, CEP55, CHTF18, CTSF, NSD2, ADGRE2, CTLA4, MSH6, NUP58, ANAPC7, BMF, POLA2, TRAIP, DYRK1B, AGPAT5, CKS2, HMBS, TOMM40L, DCAF5, JDP2, CTSD, C1QTNF1, NASP, DSCC1, C4orf46, BRCA1, ZNF675, ZFYVE1, GEN1, DDR1, VASH1, TFAM, POLD4, SLC22A17, LIF, GPRC5A, RANBP1, SLC35E4, LAMB2, ZAP70, DNAAF11, FANCA, PPM1M, PTPRG, MTMR11, LRPPRC, KIF2A, HSPD1, PBK, HNRNPDL, NEK3, LYAR, NCAPD2, NQO1, DLGAP1, VPS39, PLP1, RMI2, ANKRD42, FAM180B, KCNH8, PARPBP, FLYWCH2, PTPRF, IGSF22, TNPO1, NCAPG, MNS1, TFAP2E, RBM12, CKAP4, ALYREF, IER5L, BTBD3, G3BP1, UBE2T, H1-5, SLC35B4, MAGEA1, ILF3, ALDH1A2, POMK, GNL3L, DUSP6, PLD2, NAGK, MRTO4, SUV39H2, CNIH2, CD72, PERM1, C1QTNF4, KLRC4, MTCH2, DCTPP1, SNX5, UBR7, SEH1L, NET1, PHF19, SAPCD1, NADSYN1, BCL6, SLC8B1, CLU, DLGAP5, VIM, PMEL, DUOX1, VEGFA, DOCK2, ARSA, METTL25B, SLC7A1, CDCA5, CCSAP, ELMOD3, KIFC1, ACTN4, PLA2G6, TOM1, GLMP, GLUL, RUVBL2, BARD1, PDSS1, FADS1, RHD, MSMP, FDPS, BBOF1, LDLR, WIPF1, TNFAIP8, CTSC, TTK, TPM3, FXYD3, SMCHD1, DNA2, TROAP, C21orf58, CD320, PLCXD1, VXN, PTPA, PDE4C, ESPL1, SRPK1, CKAP2L, TFEB, RPS6KA5, CCR10, SH2B3, SNRPA, GNPTG, PIK3IP1, FKBP5, CYB5D2, TTC21A, HPDL, G2E3, COL11A2, PYCR3, FANCC, ATAD5, BRIP1, CSPG5, ADIRF, PLD3, ADGRL2, ARMCX2, PLSCR3, RSRP1, H2AC20, SLC5A10, OSBPL2, KLHDC8B, DEPDC1B, PHTF2, DNAJC9, TIPE1, MXI1, POLE3, FLCN, CNOT12, HLX, CSPG4, C1RL, PIGU, ELOVL6, WBP1L, HEMK1, TUBA1C, DAPL1, TMEM178A, DCK, PELI3, DCLRE1B, CDKN3, TFE3, CHRNA5, RBL1, SGO2, KLF9, PPP2R5B, GINS3, ARMC6, RNASEH2A, XAF1, SULT2B1, TPP1, HAUS8, HDAC6, CEP152, SERBP1, DTYMK, TRIM2, EIPR1, C5orf34, ADAT1, UHRF1, CD83, DTX3, CEP85L, CBX5, MRPL37, PPRC1, CCDC34, HLA-B, RNASET2, IGSF10, NRROS, RABAC1, PSMD11, PDE4DIP, MT2A, CNTRL, KIF20B, LTBP4, TRPM1, CHST7, TEDC2, MKRN1, H2AX, AMOTL1, MID1IP1, SMC2, PSMD1, ALOX12, CDC6, ST3GAL1, FLNB, ZBTB7B, POLR3G, TMX4, DCXR, FAM174A, SQLE, MCMBP, RAP1GDS1, BUB1B, STAB2, MMS22L, POLD2, PICK1, ANP32E, CSTF2, IRF4, RHNO1, TBCD, CACYBP, HHIP, CENPA, TTYH2, SIX5, GINS4, IER2, FCGRT, FSTL1, MTFR2, POLD3, PEG10, LBR, ORC1, SCML2, RNASE10, CHEK2, LYZ, SGSH, ABCA1, CENPU, TMC8, EXOSC9, PPP5C, ODC1, TRIP13, PPM1G, KIF22, IFIT2, BUB3, XRCC6, LMNB1, KIAA0040, DYNC2I2, TLCD2, ARL4A, PNKP, CENPN, TMSB15A, EZH2, ASF1B, ERG, ZDHHC11B, MSN, SIGMAR1, FANCI, IL2RB, GSDMB, RIOK1, BORA, CYP51A1, LPAR2, FLVCR1, FBXO32, ZBTB47, C9orf40, DAZAP1, WDR4, H2AZ2, MTBP, TJP2, KLRC3, CKS1B, B4GALT1, PA2G4, APOBEC3B, EME1, TBC1D3F, FZD7, ZGRF1, ARMCX3, LYRM9, RNASEH2B, CLSPN, FAM110A, IL17RA, NUDT15, TMEM102, ANP32A, NEU1, IQGAP3, HJURP, RBBP7, GATM, UTP20, HEXA, RHEB, HNRNPA3, MAST3, LYPLA1, TMUB2, FNDC11, VRK1, TLCD1, GPR137B, RPL39L, FTL, TNFRSF14, HHAT, SMC1A, DBI, LSM2, PGAM2, SYT11, PHB1, TBC1D4, LDB1, ACLY, DLL4, FANCB, MYLIP, THRB, CD27, GGT7, CCNE1, FCER1G, VDR, RCC2, MCTP1, SIDT2, GSTCD, KPNB1, RHBDL1, PPAT, CCDC107, MARCHF2, CENPE, FOXP1, STIL, IFITM10, XRCC2, KIAA1755, PAX3, L3MBTL1, NME1, FAM111B, ID1, NOL12, MICAL2, XRCC4, LRRC75A, MCM10, CBX3, TNFRSF13C, KCNN4, MYBL2, SEPHS1, LRP4, INTS7, HROB, SFPQ, TUFT1, ZC3H13, SLC20A1, CHST3, POGLUT3, PNRC1, UNC13D, SREBF2, BCORL1, RUVBL1, LIN9, NDC1, DHX33, NCOR2, PRDM7, LRRC27
